Paper: PMC13812806
Source: Rummagene, which extracts columns of genes from supplementary tables. Genes are given as human symbols even where the study used another organism, and not in the table's order.

Column: FSN3-14-e72608-s002.docx-3-Gene_name
Genes (13): CASP3, HIF1A, KEAP1, MAPK1, MAPK14, MMP2, MMP9, NFE2L2, NFKB1, PTGS2, STAT3, TLR4, TRPA1
